Paper: PMC7761132
Gene lists read by software from the paper's tables and supplementary files (Rummagene). Names were converted to human gene symbols, whatever the organism studied; row order is not kept.

Column: cancers-12-03524.nxml--Altered_Player
Caption: been reported [32]. These variations could be relevant diagnostic or prognostic biomarkers in cancer (**Table 1**)  Fe regulators and their roles in cancer (+: upregulated; −: downregulated)HepcidinFerroportinSTEAP1STEAP2HFEFerritinTfr1LTFCYBRD1Lipocalin 2ERFEFLVCR1TfTfr2CpSTEAP4STEAP3HMOX1SLC25A37SLC25A38FTH1FTLHAMP
Genes (15): STEAP4 ERFE STEAP3 HAMP CYBRD1 FLVCR1 FTL HMOX1 SLC25A37 FTH1 HFE LTF STEAP2 SLC25A38 STEAP1
